Paper: PMC12751817
Source: Rummagene, which extracts columns of genes from supplementary tables. Genes are given as human symbols even where the study used another organism, and not in the table's order.

Column: 40360_2025_Article_1052.nxml-Table_3-Gene_symbol; 40360_2025_Article_1052.nxml-Table_5-Target_name
Genes (10): AKT1, CASP3, EGFR, HSP90AA1, JAK2, MAPK1, MAPK8, MMP9, SRC, STAT1

Column: 40360_2025_Article_1052.nxml-Table_4-Exposure
Genes (5): AKT1, CASP3, HSP90AA1, SRC, STAT1

Column: 40360_2025_1052_MOESM1_ESM.xlsx-Sheet1-Targets_associated_with_sulforaphane
Genes (270): ABO, ACE, ACHE, ADAM33, ADK, ADORA1, ADORA2A, ADORA3, AHCY, AK1, AKR1A1, AKR1B1, AKR1B10, AKR1C3, AKT1, ALB, ALDH1A1, ALDH3A1, ALOX15, ALOX5, AMD1, AMY2A, ANG, APAF1, AR, ARG1, ARHGAP1, ARL5A, ATIC, B3GAT1, BACE1, BCAT2, BCHE, BHMT, BIRC7, BST1, BTK, CA2, CA9, CASP1, CASP3, CBS, CCL5, CCNA2, CCR1, CD1A, CDC25B, CDC42, CDC7, CDK2, CDK6, CES1, CES2, CFD, CHEK1, CHRM1, CLEC4M, CLK1, CTNNA1, CTSB, CTSD, CTSK, CTSL, CTSS, CYP11B1, CYP11B2, CYP19A1, CYP2A6, CYP2C19, CYP2C9, DAPK1, DCK, DCPS, DCXR, DHFR, DHODH, DPEP1, DTYMK, DUSP1, DUT, EEA1, EGFR, EIF4E, ELANE, ERI1, ESR2, F10, F11, F2, F7, FAAH, FABP4, FAP, FDPS, FGFR1, FGG, FKBP1A, FKBP1B, FKBP3, FLT3, GLO1, GMPR, GMPR2, GP1BA, GPI, GRM4, GRM5, GSK3B, GSR, GSTA1, GSTA3, GSTM1, GSTM2, GSTP1, GSTT2B, GSTZ1, HADH, HCK, HDAC1, HDAC6, HEXB, HINT1, HMGCR, HMOX1, HNMT, HPRT1, HRAS, HRH4, HSD11B1, HSD17B1, HSP90AA1, IDH1, IGF1R, IL2, IMPDH1, IMPDH2, INSR, ISG20, ITPKA, JAK1, JAK2, KAT2B, KDM4C, KDR, KIF11, LCK, LYZ, MALT1, MAN1B1, MAOA, MAOB, MAP2K1, MAPK1, MAPK10, MAPK14, MAPK8, MCL1, METAP1, MIF, MME, MMP12, MMP2, MMP3, MMP8, MMP9, MPO, MTNR1A, MTNR1B, NAAA, NAMPT, NDST1, NME2, NMNAT1, NMNAT3, NOS2, NOS3, NR1H2, NR1I2, NT5M, OAT, OPRD1, OPRM1, OTC, P2RX7, PAH, PAK6, PAPSS1, PARP1, PARP2, PCK1, PDE10A, PDE3A, PDE3B, PDE4B, PDE4D, PDE5A, PDPK1, PIM1, PKLR, PLA2G2A, PLAU, PNMT, PNP, PNPO, PPP1CC, PREP, PRKACA, PRKCA, PTGS1, PTK2B, PTPN1, PTPRC, PYGL, RAB11A, RAB5A, RAB9A, RAC1, RAC2, RAF1, RAN, RAP2A, RARA, REG1A, REN, RFK, RHEB, RNASE2, RNASE3, RND3, S1PR2, SDS, SELE, SETD7, SHMT1, SIRT2, SLC6A2, SLC6A3, SLC6A4, SOD2, SORD, SPR, SRC, STAT1, STS, SULT1A1, SULT1E1, SULT2A1, SULT2B1, TAAR1, TAP1, TDP2, TGM2, TGM3, TK1, TLR9, TOP2A, TPH1, TPI1, TPSB2, TRDMT1, TRPA1, TTR, TYK2, TYMP, TYMS, UAP1, UCK2, UMPS, WARS1, XIAP

Column: 40360_2025_1052_MOESM1_ESM.xlsx-Sheet1-Common_targets
Genes (153): ACE, ACHE, ADK, ADORA1, ADORA2A, AHCY, AKT1, ALB, ALDH1A1, ALDH3A1, AMY2A, APAF1, AR, ARG1, ARHGAP1, ATIC, B3GAT1, BACE1, BCAT2, BCHE, BHMT, BST1, CA2, CASP1, CASP3, CBS, CCL5, CCR1, CDC42, CDK2, CDK6, CHRM1, CTSB, CTSD, CYP11B1, CYP19A1, CYP2C19, CYP2C9, DAPK1, DCPS, DHFR, EEA1, EGFR, EIF4E, ESR2, FAAH, FGFR1, FKBP1A, GLO1, GPI, GRM4, GRM5, GSK3B, GSR, GSTM1, GSTM2, GSTP1, HADH, HDAC1, HDAC6, HEXB, HMGCR, HMOX1, HNMT, HPRT1, HRAS, HRH4, HSP90AA1, IDH1, IGF1R, IL2, IMPDH2, INSR, JAK2, KAT2B, KDM4C, KDR, KIF11, MAN1B1, MAOA, MAOB, MAP2K1, MAPK1, MAPK10, MAPK14, MAPK8, MIF, MMP2, MMP3, MMP8, MMP9, MPO, MTNR1A, MTNR1B, NDST1, NMNAT1, NOS2, NOS3, NR1I2, NT5M, OPRD1, OPRM1, OTC, P2RX7, PAH, PAK6, PARP1, PCK1, PDE10A, PDE4B, PDE4D, PLAU, PNP, PNPO, PRKACA, PRKCA, PTK2B, PTPRC, RAB11A, RAB5A, RAC1, RAC2, RAF1, RAP2A, RARA, REN, RHEB, SHMT1, SIRT2, SLC6A2, SLC6A3, SLC6A4, SOD2, SPR, SRC, STAT1, STS, SULT1A1, TAAR1, TDP2, TGM2, TLR9, TOP2A, TPH1, TPI1, TRDMT1, TRPA1, TTR, TYK2, TYMP, TYMS, UMPS, XIAP

Column: 40360_2025_1052_MOESM2_ESM.xlsx-string_interactions_tsv_default-name; 40360_2025_1052_MOESM2_ESM.xlsx-string_interactions_tsv_default-shared_name
Genes (136): ACE, ACHE, ADK, ADORA1, ADORA2A, AHCY, AKT1, ALB, ALDH1A1, ALDH3A1, AMY2A, APAF1, AR, ARG1, ARHGAP1, ATIC, BACE1, BCHE, BHMT, BST1, CA2, CASP1, CASP3, CBS, CCL5, CCR1, CDC42, CDK2, CDK6, CHRM1, CTSB, CTSD, CYP11B1, CYP19A1, CYP2C19, CYP2C9, DAPK1, DCPS, DHFR, DUSP16, EEA1, EGFR, EIF4E, ESR2, FAAH, FGFR1, FKBP1A, GLO1, GPI, GRM5, GSK3B, GSR, GSTM1, GSTM2, GSTP1, HDAC1, HDAC6, HMGCR, HMOX1, HNMT, HPRT1, HRAS, HSP90AA1, IDH1, IGF1R, IL2, IMPDH2, INSR, JAK2, KAT2B, KDM4C, KDR, KIF11, MAOA, MAOB, MAP2K1, MAPK1, MAPK14, MAPK8, MIF, MMP2, MMP3, MMP8, MMP9, MPO, NMNAT1, NOS2, NOS3, NR1I2, NT5M, OPRD1, OPRM1, OTC, P2RX7, PAH, PAK6, PARP1, PDE10A, PDE4B, PDE4D, PLAU, PNP, PRKACA, PRKCA, PTK2B, PTPRC, RAB11A, RAB5A, RAC1, RAC2, RAF1, RARA, REN, RHEB, SHMT1, SIRT2, SLC6A2, SLC6A3, SLC6A4, SOD2, SPR, SRC, STAT1, STS, SULT1A1, TDP2, TLR9, TOP2A, TPH1, TPI1, TTR, TYK2, TYMP, TYMS, UMPS, XIAP
